Paper: PMC12050644
Source: Rummagene, which extracts columns of genes from supplementary tables. Genes are given as human symbols even where the study used another organism, and not in the table's order.

Column: SRT-31-e70161-s006.xlsx-Sheet1-Unnamed_1
Genes (161): A2ML1 ACTC1 ACVR2A AGA AHCY ALAD ALDOA ALOX12B ALOXE3 ANXA2 ARG1 ARHGEF17 ARID1B ASAH1 ASPRV1 AZGP1 BKGD BLMH CAPN1 CAPNS1 CASP14 CAT CDSN COL3A1 CPA4 CST6 CSTA CTSA CTSD CTSH CTSV DCD DSC1 DSC3 DSG1 DSP ECM1 EEF2 EN2 ENO1 EPPK1 FLG FLG2 FLNA FLNB GAPDH GDI1 GDI2 GFAP GGCT GGH GLRX GPNMB GSDMA HAL HEXB HSPA5 IDE IDH1 IMPA2 JUP KLK5 KLK7 KPLCE KPRP KRT1 KRT12 KRT13 KRT14 KRT15 KRT16 KRT17 KRT18 KRT19 KRT2 KRT20 KRT23 KRT24 KRT25 KRT26 KRT27 KRT28 KRT3 KRT4 KRT40 KRT5 KRT6A KRT7 KRT71 KRT72 KRT73 KRT74 KRT75 KRT77 KRT78 KRT79 KRT8 KRT80 KRT9 LAMA2 LAMP1 LGALS7 LMNA LYPLA1 MDH2 MFHAS1 MUC16 MUC19 MYH14 MYH9 NAV1 NCCRP1 NPEPPS NPM1 PARK7 PCDH10 PEG3 PKP1 PLEC PNP POF1B PRDX1 PRDX2 PSAP PSAPL1 PSMA1 PSMA2 PSMA3 PSMA4 PSMA5 PSMA6 PSMA7 PSMB1 PSMB3 PSMB4 PSMB5 PSMB6 PSMB7 QSOX1 RNASE7 S100A14 SBNO1 SBNO2 SBSN SERPINA12 SERPINB12 SERPINB7 SERPINB8 SRP68 STS TALDO1 TGM1 TGM3 TGM5 TKT TPI1 TTN TXN UBB VCL VIM
